Gene lists read by software from the paper's tables and supplementary files (Rummagene). Names were converted to human gene symbols, whatever the organism studied; row order is not kept.

Genes (107): ABCC2, ABHD1, ADAMTSL4, AGMO, AKR7A3, AKR7L, ANXA13, ARHGAP33, ARMC3, ASPG, ATG9B, ATP13A4, ATP8B3, AVPR1B, AZGP1, BMP2, BTBD16, C14orf180, CACNA2D1, CAPN14, CARD11, CCL18, CCL20, CES4A, CGREF1, CLEC18B, DDX43, DGKI, DNAH5, DOC2A, EGR2, ENKUR, ENTPD8, EYA1, FAM153A, FCER1A, FCGR2B, FCGR2C, FGB, FIBCD1, FLT3, FMO1, GABRB3, GC, GDF6, GLTPD2, HPCAL4, HSD17B2, IL18R1, IL33R, ITGB6, KCNIP2, KCNMB2, KCNN1, KIAA0319, KISS1R, KRT86, LEAP2, LNP1, LOX, MMP1, NEB, NHERF4, NKAIN1, NMNAT2, NOG, NOL4, NPR3, NTSR1, PABPC1L, PAQR6, PBX4, PCDH10, PCDHB5, PCDHGA5, PIPOX, PKLR, PLCH2, PLEKHG6, PLPP2, POMK, PTPRN, RFLNA, RGS7, RHBDL1, RYR2, SH2D5, SLC17A3, SLC17A9, SLC22A24, SLC25A34, SLC26A9, SLC39A14, SLC47A2, SLC5A1, SLC5A9, SRCIN1, SSTR1, TMEM198, TRIM54, TRIM7, UGT1A6, UGT2B7, UNC13A, VXN, WDR17, ZNF208
Column: 12864_2016_2906_MOESM3_ESM.xls-S5a_Up_regulated_genes-Gene; 12864_2016_2906_MOESM1_ESM.xls-S3a_up_regulated_gene_ID-ABCA17P

Genes (472): A1BG, ABCA6, ADAMTSL1, ADCY1, ADGRB1, ADGRF1, AHCYL2, AKAP5, ALDH1A2, ALDH1A3, ALDH1L2, ANGPTL1, ANO5, ANXA3, ARMH4, ASAP3, ATP6V0D2, ATP6V1C2, ATRNL1, AXIN2, B3GNT8, B4GALNT1, B4GALNT3, BAAT, BACH2, BAG2, BBLN, BCAT1, BDH1, BDKRB2, BEND6, BMPR1B, BZW2, C14orf132, C16orf89, C1QTNF3, C2, C2CD4B, CABYR, CACNB4, CADM3, CADM4, CAND2, CAPN3, CATSPERG, CBR3, CCDC152, CCDC28B, CCDC85B, CCN5, CCRL2, CDC50B, CDCP1, CDH3, CDHR1, CENPE, CGNL1, CHRDL1, CKMT1B, CLCNKA, CLCNKB, CLDN11, CLDN5, CLEC11A, CLIC5, CLIC6, CLSTN2, CNDP1, CNR1, COL14A1, COL1A1, COL1A2, COL24A1, COL5A1, COL6A1, COL6A2, COL6A3, COL8A2, COLEC12, COLGALT2, CORO2B, COX4I2, COX7A1, CPN2, CPNE7, CPS1, CPXM1, CPXM2, CPZ, CRACD, CREB3L1, CRISPLD1, CRYAA, CTSK, CWH43, CXCL10, CXCL11, CXCL9, CYB5R2, CYP17A1, CYP24A1, CYP39A1, CYSLTR2, DACT1, DBF4, DCBLD2, DCN, DEFB1, DEGS2, DES, DGAT2, DIRAS3, DLGAP5, DMKN, DNAH17, DNAJA4, DNASE1, DNLZ, DOK5, DPT, DSP, DUOX1, DUSP15, E2F8, EEIG1, EFR3B, EFS, ELAVL2, ELOVL4, ENO3, ENPP1, ENTREP1, EPB41L4B, EPHB1, EPHB2, ERAP2, ERP27, ESRP1, EVA1B, F2RL2, F3, F8, FAM169A, FAM20A, FAM222A, FAT2, FBLN1, FBN2, FBXO41, FGD1, FIBIN, FLG, FMOD, FNDC4, FOXC1, FOXD1, FOXP1, FXYD1, FXYD3, GABRP, GADD45G, GALNT3, GAS1, GATA3, GCNT1, GGT5, GJB2, GNAO1, GPBAR1, GPC3, GPM6B, GPR143, GRAMD1B, GRB14, GREB1, GRHL1, GRID1, GRIK5, GYG2, HABP2, HLA-G, HMGA1, HMGB3, HOMER2, HOXA1, HOXB5, HOXB8, HOXB9, HP, HS6ST3, HSPB7, HTRA3, IFI27L2, IGF2, IGFBP2, IGFBP5, IGFBP6, IL17RE, IL6, INAFM1, INPP5J, IRX6, ISG15, ISLR, ITGB3, ITIH3, ITIH4, ITPKA, KCNH2, KCNIP3, KCNJ12, KIF15, KIF26B, KIT, KLC3, KLHDC7B, KLHL3, KRT17, KRT19, KRT7, LAMA3, LAMC2, LDLR, LDLRAD2, LENG9, LGI4, LIMS3, LPAR1, LRCH2, LRRC2, LRRN2, LRRN3, LRRN4, LTF, LUM, MAB21L3, MAGED4B, MAMDC2, MAN1C1, MAP3K9, MCOLN3, MCRIP1, MCUB, MDFI, MDK, MEGF11, MEIS3, MELTF, METRNL, MFAP2, MLLT11, MMP2, MMP23B, MMP28, MMP9, MOB1B, MOXD1, MPP2, MPPED2, MRC2, MRGPRF, MROH8, MUC13, MUC20, MXRA5, MYO3B, MYO7B, NACAD, NALF1, NAP1L3, NAT14, NDUFA13, NDUFAF8, NDUFS6, NKAIN4, NOS2, NPAS3, NPTXR, NRIP3, NTN1, NUGGC, NXN, ODAD3, OGN, OVGP1, OXCT1, P3H3, P4HA3, PAEP, PAH, PALM2AKAP2, PAPPA, PAX6, PCDH19, PCDH7, PCDHA10, PCDHGA11, PCOLCE, PDE10A, PDGFRA, PDPN, PFKFB2, PGR, PHKA1, PHYHD1, PIGZ, PIK3R6, PKD1L2, PKIA, PLAC9, PLAG1, PLEKHF1, PLXNA4, PMAIP1, PMEL, POSTN, PPM1H, PRDM16, PRICKLE1, PRLR, PROM1, PROM2, PRR15, PRRG2, PRRT3, PRRX1, PSAT1, PSD3, PTGER2, PTGES, PTGS2, PTPRD, RAB25, RAB6B, RALGPS1, RAMP1, RASL11B, RBM24, RBP1, RCN3, REEP1, REG1A, RELN, RIC3, RNF180, RNF182, ROR2, RPL39, RPP25, RSPO3, RTN4RL2, RTP4, S100A2, SAA1, SAC3D1, SBK1, SCARA3, SCG5, SCIN, SCNN1A, SCNN1B, SDCBP2, SDR42E1, SELENOM, SERPINA3, SFRP4, SHISA2, SHISAL1, SIX1, SLAIN1, SLC15A1, SLC16A10, SLC16A11, SLC16A5, SLC16A7, SLC19A2, SLC22A17, SLC24A3, SLC25A18, SLC26A7, SLC2A10, SLC34A2, SLC38A5, SLC43A1, SLC4A1, SLC4A11, SLC51B, SLC6A17, SLC6A20, SLIT2, SLITRK2, SLPI, SMCO3, SMOC2, SNCAIP, SNPH, SOBP, SOCS1, SOX11, SOX5, SPINK1, SPON2, SPTBN2, SRPX, SRRM3, SSC5D, ST14, ST3GAL6, ST6GALNAC2, STAC, STEAP3, STK33, STOX1, STRIP2, SUSD4, SUSD5, SV2B, SYN1, SYNC, SYNGR3, SYT7, TACSTD2, TCEAL7, TCHH, TCIM, TENM2, TENM4, TFCP2L1, TGFB2, TGM1, THBS2, THBS4, TIMP1, TIPARP, TIPE3, TMEM158, TMEM255A, TMEM266, TMEM52B, TMPRSS2, TMPRSS3, TPSB2, TREM1, TRIM29, TRNP1, TSPAN2, TSPAN5, TSPAN8, TTC39C, TUBB2A, TUBB2B, TUBB3, TVP23A, UBALD2, UBE2QL1, UCHL1, UNC5D, UQCC3, UST, VANGL2, VTCN1, WNT5B, ZBTB7C, ZDHHC3, ZMAT3, ZNF165, ZNF280B, ZNF385B, ZNF593, ZNF662, ZNF714, ZNF853
Column: 12864_2016_2906_MOESM3_ESM.xls-S5b_Down_regulated_genes-Gene

Genes (1175): ABCB8, ABLIM2, ABTB3, ACO1, ACP6, ACSL1, ACSL6, ACTN2, ACTR3B, ADAM28, ADAM32, ADAMTS6, ADAMTS7, ADAMTSL5, ADAP2, ADARB2, ADGRA1, ADGRF3, ADGRG1, AGAP1, AGAP3, AGO2, AGPAT2, AGR2, AGRN, AGTR1, AHCY, AHDC1, AHRR, AIG1, AKAP13, AKAP8, ALCAM, ALDH1A3, ALDOA, ALK, ALMS1, ALOXE3, ALPP, ALS2, ALX4, AMT, ANK2, ANKFN1, ANKLE2, ANKRD10, ANKRD13B, ANKRD26, ANKRD53, ANO4, AP2A2, AP2S1, AP3D1, APBB2, APC, API5, APOB, ARFGAP2, ARFGEF3, ARHGAP10, ARHGAP12, ARHGAP17, ARHGAP18, ARHGAP24, ARHGAP27, ARHGEF10, ARHGEF4, ARID1B, ARL2, ARL6IP5, ARMC5, ARPP21, ARSI, ASAH1, ASB4, ASIC2, ASPA, ASPH, ASTL, ATAD2B, ATF6B, ATG101, ATP10A, ATP10D, ATP11A, ATP2C2, ATP5F1D, ATRNL1, B3GAT2, BAHCC1, BAK1, BANP, BARD1, BATF, BCAP29, BCAS3, BCAT1, BCDIN3D, BCL11A, BCL3, BCL7A, BCL9, BEND7, BFSP2, BHLHA15, BIN1, BIN2, BMAL1, BMP5, BMP7, BPIFC, BRCA2, BRMS1L, BRPF1, BRWD1, BTBD1, BTN3A2, BTRC, C14orf39, C16orf46, C1QC, C3, C3orf52, C6orf15, C8orf74, CABP1, CABP2, CACNA1E, CACNA1G, CACNA1H, CACNA2D3, CACNA2D4, CACNG8, CACUL1, CADPS, CADPS2, CAMTA1, CAPN1, CAPN2, CAPS2, CASP2, CASR, CASZ1, CBFA2T3, CBLN1, CBR1, CCDC136, CCDC177, CCDC28B, CCDC54, CCDC57, CCDC61, CCDC71, CCDC85C, CCDC88A, CCDC88B, CCL23, CD247, CD6, CD63, CDADC1, CDC42SE2, CDC50A, CDCA5, CDH15, CDH24, CDH26, CDK5R2, CDK6, CDYL, CELF4, CELSR1, CENPV, CEP104, CEP15, CEP72, CES4A, CFAP43, CFAP65, CFB, CGAS, CHD9, CHID1, CHLSN, CHMP7, CHPT1, CHRNA1, CHST11, CHST8, CIAO3, CIDEA, CIROZ, CKAP4, CLCN3, CLDN1, CLEC16A, CLGN, CLN8, CLSTN2, CLU, CMIP, CMPK1, CNN3, CNOT4, CNTLN, COG2, COG3, COL11A2, COL12A1, COL18A1, COL4A2, COL9A3, COMMD6, COMMD7, COMTD1, COP1, COPS5, COQ5, COX6A1, CPA5, CPTP, CREB3L2, CREB5, CRIM1, CSGALNACT1, CSPP1, CTCF, CTIF, CTNNBL1, CTNND2, CTR9, CTRB2, CUL3, CUL4A, CXCL1, CXCL13, CYB561D2, CYBC1, CYFIP1, CYP11B2, CYP1A2, DAAM2, DAB1, DACT3, DAGLB, DAPK3, DAPL1, DAW1, DAXX, DDAH2, DDC, DENND4A, DENND5A, DEPDC1B, DGKH, DGKI, DHRS11, DHX16, DIO2, DIP2C, DIPK2A, DISP3, DKK2, DLD, DLGAP1, DMKN, DMPK, DMRTA2, DNAAF5, DNAH10, DNAH11, DNAH12, DNAH17, DNAH9, DNAI2, DNAJB1, DNAJB8, DNAJC6, DNM3, DOCK1, DOCK4, DPCD, DPP6, DRG2, DUSP1, DUSP11, DUSP6, DYNC2I1, DYNLT5, DZIP1, ECI1, ECPAS, EDARADD, EDDM3B, EDNRB, EEF1AKMT2, EEF1E1, EFHD1, EFNA5, EGFL8, EHD4, EHMT2, EIF3D, EIF4E3, EIF5, ELAPOR2, EMILIN3, ENPP5, ENPP6, ENTR1, EP400, EPHA10, EPHA3, EPHA4, EPS8L2, ERCC2, ERN2, ESR1, ESYT2, ETS1, ETV5, EVA1A, EXOC3L2, EXOG, EXOSC4, EXOSC9, EZH1, F2RL1, FADS2, FAM110B, FAM120B, FAM13C, FAM171A1, FAM180A, FAM241A, FAM43B, FAM78B, FAM90A9, FARP1, FASTKD4, FAT3, FAT4, FBLN1, FBN1, FBXL16, FBXL5, FBXL7, FBXO4, FBXO6, FBXW11, FCER1A, FCGBP, FCGR1A, FER, FERMT2, FES, FGF1, FGF12, FGFR4, FGGY, FHIT, FIGN, FILIP1, FMOD, FNDC8, FOXK1, FOXM1, FOXN2, FRAS1, FRMD4A, FZD4, GAB1, GABBR2, GALNS, GALNT13, GALNT16, GALNT17, GALNT18, GALNT2, GALNT9, GAP43, GAS7, GATA5, GCA, GDF6, GDNF, GFI1, GFM1, GFOD2, GFPT2, GFRA3, GGA3, GH1, GHR, GIPC1, GJB3, GLB1L3, GLI2, GLRA3, GLRX3, GMEB2, GMIP, GNA11, GNA12, GNG7, GPAT2, GPR45, GPR61, GPR62, GPT, GPT2, GPX4, GRIK2, GRIK4, GRIK5, GRK2, GRK5, GRXCR1, GSE1, GTF2E2, GTF2IRD1, GTSF1, GUF1, GUSB, GXYLT2, GZMM, H1-1, H3-3B, H4C2, H6PD, HAAO, HAL, HCFC2, HCN2, HCN4, HDIP1, HECW1, HELB, HELZ2, HEMK1, HERC2, HES6, HES7, HEXIM1, HEYL, HIVEP1, HIVEP3, HJV, HLA-DMA, HLA-DOA, HLA-DQB2, HLA-DRB5, HLTF, HOOK2, HOPX, HOXA10, HOXB3, HOXB9, HOXD3, HOXD4, HPCAL1, HPGD, HPSE2, HRH2, HS6ST3, HSPBAP1, HSPG2, IDH3B, IER3, IER5L, IFT22, IFT43, IGDCC3, IGF2BP3, IGF2R, IGFBP3, IGSF21, IL17D, IL36A, IL40, IMPA2, INPP5E, INPPL1, INTS1, INTS3, INTS6, IPCEF1, IPO7, IQSEC1, IRGQ, IRX4, ISLR2, ISM1, ITGB4, ITPA, IWS1, JADE1, JAK1, JOSD1, KALRN, KATNIP, KBTBD8, KCMF1, KCNAB2, KCNB1, KCNB2, KCNE1, KCNE2, KCNG2, KCNIP4, KCNJ1, KCNJ15, KCNK9, KCNN2, KCNN4, KCNQ1, KCNQ3, KCTD15, KCTD19, KCTD3, KDM2A, KDM4B, KDM8, KIAA1191, KIF2C, KIF5C, KIRREL3, KITLG, KLC1, KLHL2, KMT5C, KRABD3, KRT26, KRT72, KRT77, KRTAP4-11, KTN1, LAMA5, LAMP1, LAMTOR4, LARP1, LARP6, LAT, LDB2, LDHD, LGALS2, LGALS3BP, LIN37, LINGO1, LINGO3, LMBR1L, LNPEP, LPAR3, LPIN1, LPP, LRATD2, LRP5, LRP8, LRRC27, LRRC32, LRRC56, LRRK1, LRRN4, LSM2, LTN1, LTO1, LY6G5B, LY6G5C, LY9, MACF1, MACROH2A1, MAD1L1, MAD2L1, MADCAM1, MAGI1, MAGOHB, MANEAL, MAP10, MAP2K1, MAP9, MAPK8IP3, MARS2, MAST3, MAST4, MAT2A, MBNL1, MBTD1, MCF2L, MCMDC2, MDGA2, MED23, MED24, MEDAG, MEGF6, MEIS1, MELTF, MET, METTL9, MFAP3L, MFSD6, MFSD6L, MGARP, MGAT5B, MIB2, MICA, MIP, MIS18A, MKLN1, MKRN1, MLH1, MLH3, MMP16, MMP20, MN1, MOB4, MOG, MORC1, MPRIP, MR1, MRAP, MRGBP, MRGPRF, MRNIP, MRPL12, MRPS14, MSC, MSH4, MSLN, MTF2, MTMR3, MTSS2, MUC2, MUC5B, MUC6, MUSK, MX1, MYD88, MYDGF, MYH11, MYL1, MYLIP, MYLK4, MYO15B, MYO1B, MYO1C, MYO1H, MYT1L, N4BP2, NACC2, NANP, NCAM1, NCOR2, NDRG4, NDUFV2, NEK7, NELFCD, NELL1, NETO1, NEU1, NEURL1B, NF2, NFATC1, NIPA2, NKIRAS2, NKPD1, NKTR, NKX6-2, NLRC3, NLRP11, NMRK2, NNMT, NOD2, NODAL, NOP2, NOS1, NOTUM, NPBWR1, NPHP4, NPTX2, NPY5R, NR1H2, NR2E1, NR4A3, NRF1, NRSN1, NRTN, NRXN2, NSD1, NSD2, NSG1, NSUN4, NTN1, NTNG2, NTSR1, NUMA1, NXN, NXNL2, NXPE3, NXPH1, NYNRIN, OAZ2, OBSCN, OCA2, OCIAD1, OCIAD2, ODAD3, OGDHL, OLFML2B, OLIG3, ONECUT2, ONECUT3, OPCML, OPRM1, OPTC, OR10A7, OR10X1, OR11A1, OR2W1, OR5B12, ORAI3, OSBPL3, OSBPL5, OSBPL6, OTX2, P2RX1, P3H1, PACRGL, PALM3, PAPPA2, PARP11, PARP6, PATL1, PAX2, PAX6, PAX7, PBX1, PBX4, PCCA, PCGF2, PCGF3, PCLO, PCMTD1, PCNX2, PDCL, PDE3A, PEBP4, PEG10, PEMT, PFKP, PGAP2, PGBD5, PHACTR1, PHACTR3, PHF1, PHF12, PHLDB3, PICK1, PIDD1, PIEZO1, PKN1, PLCD4, PLCG1, PLCL2, PLEC, PLEKHA5, PLEKHA7, PLXNA4, PMEPA1, PNMA8B, PNN, PNPLA2, POMGNT2, POMT1, POU2F2, POU4F2, PPFIA2, PPM1M, PPP1R10, PPP1R14B, PPP1R27, PPP2R1A, PPP2R3A, PRDM16, PRKAA2, PRKCE, PRKCZ, PRKG2, PRMT2IP, PROC, PROM2, PROX1, PRR22, PRR5L, PRRC2A, PRRC2B, PSCA, PSD3, PSG7, PSMD13, PSME2, PTAFR, PTBP1, PTGES3, PTH2, PTP4A1, PTP4A3, PTPN2, PTPRA, PTPRE, PTPRF, PTPRN2, PTPRO, PTPRS, PWWP2B, PYCR1, PYY, QTGAL, R3HCC1L, RAB11FIP4, RAB14, RAB1B, RAB23, RAB27A, RAB37, RAB3B, RAB3C, RAPH1, RARRES1, RASA3, RASGRP4, RBFOX3, RBL1, RBX1, RCVRN, REEP3, RELB, REM1, REPS1, RFC2, RFFL, RFT1, RFTN1, RFX7, RGL2, RGS18, RHBDF1, RHOBTB2, RIMBP2, RIPK1, RLF, RNF111, RNF150, RNF215, RNF39, RNF44, ROR1, ROR2, RORA, RPL14, RPL27A, RPLP0, RPS15, RPS6KA2, RSL24D1, RSPH14, RTBDN, RUBCN, RUNX3, S100B, SAP30BP, SARDH, SAYSD1, SBF1, SCGB2B2, SCRIB, SCUBE2, SDCBP2, SDHB, SDK1, SDR42E1, SEL1L2, SEMA4B, SEMA4C, SEMA4F, SEMA4G, SENP7, SERPINA4, SETD1B, SETD6, SETD7, SF1, SFSWAP, SFTPA1, SFXN5, SGCG, SGCZ, SGPP1, SGPP2, SGSM2, SH2B3, SH2D1B, SH3GL1, SH3TC1, SH3TC2, SHC2, SHF, SHH, SHLD1, SLC10A4, SLC16A5, SLC18A1, SLC18A2, SLC22A3, SLC25A21, SLC25A22, SLC25A51, SLC26A8, SLC27A3, SLC2A9, SLC35A1, SLC35D1, SLC38A3, SLC38A8, SLC39A13, SLC44A2, SLC5A9, SLC66A2, SLC6A16, SLC6A5, SLC6A9, SLC7A9, SLC9D1, SLCO1C1, SLCO3A1, SLCO5A1, SLFN11, SMAD1, SMAD3, SMAD6, SMAD7, SMARCA5, SMIM15, SMNDC1, SMOC2, SMPD1, SMTNL2, SMURF1, SNAI2, SNAPC1, SNAPC3, SNAPIN, SNCA, SNTB1, SORCS2, SORD, SOX30, SOX5, SPAG16, SPAG4, SPAG5, SPAG7, SPART, SPATS2, SPECC1, SPEG, SPG7, SPIDR, SPOCK3, SPOP, SPSB4, SPTBN2, ST6GALNAC3, STAB1, STAMBP, STARD3, STAT3, STAT5A, STBD1, STK24, STK32C, STRA8, STUM, STX4, STX6, SULT2B1, SVOP, SYNE2, SYNE4, TAF1C, TAF3, TAFA5, TANC1, TANC2, TAP2, TBC1D14, TBC1D21, TBC1D2B, TBCD, TBL1XR1, TBL3, TBX5, TCAIM, TCF3, TCP10L, TEAD4, TECPR1, TEKTL1, TENM4, TESK1, TESMIN, TEX12, TFAP2A, TFG, TGFB1I1, TGIF1, THEMIS2, THRA, TIMM23, TIMM44, TIPE1, TJAP1, TJP3, TLE1, TLL1, TLX1, TLX2, TMED2, TMEM132B, TMEM132C, TMEM134, TMEM175, TMEM18, TMEM200B, TMEM243, TMEM72, TMEM74, TMEM87B, TMPRSS12, TMPRSS13, TNKS, TNNT3, TNRC18, TNXB, TPD52, TPP2, TPRA1, TPRN, TRABD2A, TRAF3, TRAK1, TRAP1, TRAPPC12, TRAPPC9, TRIM4, TRIM40, TRIM44, TRIP6, TRMT10C, TRNP1, TRPC4AP, TRPM2, TSBP1, TSKU, TSNARE1, TSPAN10, TSPAN18, TSPAN9, TTLL8, TTR, TUBA8, TUBB3, TUSC3, UBALD1, UBASH3B, UBE2E1, UBE2E2, UBE2G1, UBE2Q1, UBE3C, UBXN7, UEVLD, UGT2B7, UNC45A, UNC5A, UNC5B, USHBP1, USO1, USP32, USP39, USP42, USP44, USP48, UVSSA, VANGL1, VARS1, VASH1, VGLL4, VIM, VN1R4, VNN2, VPS36, VPS52, VSTM2L, VSTM4, VWA2, VWA5B2, WAPL, WASF3, WASHC2C, WDCP, WDPCP, WDR27, WDR5, WDR73, WDR91, WDR97, WIPI1, WNT2, WNT6, WRAP73, XPO1, XPO7, XTBD1, YPEL2, YTHDC1, ZBED4, ZC3H3, ZC3H7B, ZCCHC7, ZDHHC7, ZFHX3, ZFP36L2, ZFP90, ZFYVE27, ZFYVE28, ZHX2, ZKSCAN7, ZMPSTE24, ZMYND11, ZNF14, ZNF140, ZNF141, ZNF195, ZNF202, ZNF223, ZNF233, ZNF235, ZNF250, ZNF292, ZNF329, ZNF350, ZNF362, ZNF410, ZNF43, ZNF460, ZNF485, ZNF521, ZNF546, ZNF551, ZNF556, ZNF598, ZNF671, ZNF687, ZNF703, ZNF808, ZNF816, ZNF827, ZNF83, ZNF84, ZNF90, ZNRF1, ZNRF3, ZP1, ZSCAN2, ZWINT
Column: 12864_2016_2906_MOESM1_ESM.xls-S2a_hyper_gene_ID-AATK

Genes (70): ABLIM1, ADAMTS5, AHNAK2, ALDH4A1, ANKRD11, ANKRD44, AP5Z1, APBA1, B3GALNT1, BMP4, BMPR1A, CAPN15, CASP12, CCDC28A, CD1E, CDH7, CELSR3, COL25A1, CPSF1, DIAPH3, DRC7, ETFBKMT, EVX1, FASTKD2, FBRSL1, FGFRL1, FLNB, FOXI3, FOXP4, GABBR1, GAREM1, GOLGA7B, HBP1, HDAC7, LRRC2, LRRCC1, MAGI2, MPPED2, MSANTD1, MUC21, MYO15A, NAA60, NEBL, NOC4L, NOTCH3, NR5A1, ORAI2, PDYN, PI4KA, PLCD1, POLR3E, POT1, QTMAN, RAB11FIP3, REEP4, RNF213, RTCA, RUNX2, SELENOK, SLC25A37, SND1, SYNE1, THOC3, TLE6, TRANK1, TREM1, TRIM27, TSPAN31, XRCC5, ZDHHC22
Column: 12864_2016_2906_MOESM1_ESM.xls-S2b_hypo_gene_ID-ABCG1

Genes (472): ABCA6, ADAMTSL1, ADCY1, ADGRB1, ADGRF1, AHCYL2, AKAP5, ALDH1A2, ALDH1A3, ALDH1L2, ANGPTL1, ANO5, ANXA3, ARMH4, ASAP3, ATP6V0D2, ATP6V1C2, ATRNL1, AXIN2, B3GNT8, B4GALNT1, B4GALNT3, BAAT, BACH2, BAG2, BBLN, BCAT1, BDH1, BDKRB2, BEND6, BMPR1B, BZW2, C14orf132, C16orf89, C1QTNF3, C2, C2CD4B, CABYR, CACNB4, CADM3, CADM4, CAND2, CAPN3, CATSPERG, CBR3, CCDC152, CCDC28B, CCDC85B, CCN5, CCRL2, CDC50B, CDCP1, CDH3, CDHR1, CENPE, CGNL1, CHRDL1, CKMT1B, CLCNKA, CLCNKB, CLDN11, CLDN5, CLEC11A, CLIC5, CLIC6, CLSTN2, CNDP1, CNR1, COL14A1, COL1A1, COL1A2, COL24A1, COL5A1, COL6A1, COL6A2, COL6A3, COL8A2, COLEC12, COLGALT2, CORO2B, COX4I2, COX7A1, CPN2, CPNE7, CPS1, CPXM1, CPXM2, CPZ, CRACD, CREB3L1, CRISPLD1, CRYAA, CTSK, CWH43, CXCL10, CXCL11, CXCL9, CYB5R2, CYP17A1, CYP24A1, CYP39A1, CYSLTR2, DACT1, DBF4, DCBLD2, DCN, DEFB1, DEGS2, DES, DGAT2, DIRAS3, DLGAP5, DMKN, DNAH17, DNAJA4, DNASE1, DNLZ, DOK5, DPT, DSP, DUOX1, DUSP15, E2F8, EEIG1, EFR3B, EFS, ELAVL2, ELOVL4, ENO3, ENPP1, ENTREP1, EPB41L4B, EPHB1, EPHB2, ERAP2, ERP27, ESRP1, EVA1B, F2RL2, F3, F8, FAM169A, FAM20A, FAM222A, FAT2, FBLN1, FBN2, FBXO41, FGD1, FIBIN, FLG, FMOD, FNDC4, FOXC1, FOXD1, FOXP1, FXYD1, FXYD3, GABRP, GADD45G, GALNT3, GAS1, GATA3, GCNT1, GGT5, GJB2, GNAO1, GPBAR1, GPC3, GPM6B, GPR143, GRAMD1B, GRB14, GREB1, GRHL1, GRID1, GRIK5, GYG2, HABP2, HLA-G, HMGA1, HMGB3, HOMER2, HOXA1, HOXB5, HOXB8, HOXB9, HP, HS6ST3, HSPB7, HTRA3, IFI27L2, IGF2, IGFBP2, IGFBP5, IGFBP6, IL17RE, IL6, INAFM1, INPP5J, IRX6, ISG15, ISLR, ITGB3, ITIH3, ITIH4, ITPKA, KCNH2, KCNIP3, KCNJ12, KIF15, KIF26B, KIT, KLC3, KLHDC7B, KLHL3, KRT17, KRT19, KRT7, LAMA3, LAMC2, LDLR, LDLRAD2, LENG9, LGI4, LIMS3, LPAR1, LRCH2, LRRC2, LRRN2, LRRN3, LRRN4, LTF, LUM, MAB21L3, MAGED4B, MAMDC2, MAN1C1, MAP3K9, MCOLN3, MCRIP1, MCUB, MDFI, MDK, MEGF11, MEIS3, MELTF, METRNL, MFAP2, MLLT11, MMP2, MMP23B, MMP28, MMP9, MOB1B, MOXD1, MPP2, MPPED2, MRC2, MRGPRF, MROH8, MUC13, MUC20, MXRA5, MYO3B, MYO7B, NACAD, NALF1, NAP1L3, NAT14, NDUFA13, NDUFAF8, NDUFS6, NKAIN4, NOS2, NPAS3, NPTXR, NRIP3, NTN1, NUGGC, NXN, ODAD3, OGN, OVGP1, OXCT1, P3H3, P4HA3, PAEP, PAH, PALM2AKAP2, PAPPA, PAX6, PCDH19, PCDH7, PCDHA10, PCDHGA11, PCOLCE, PDE10A, PDGFRA, PDPN, PFKFB2, PGR, PHKA1, PHYHD1, PIGZ, PIK3R6, PKD1L2, PKIA, PLAC9, PLAG1, PLEKHF1, PLXNA4, PMAIP1, PMEL, POSTN, PPM1H, PRDM16, PRICKLE1, PRLR, PROM1, PROM2, PRR15, PRRG2, PRRT3, PRRX1, PSAT1, PSD3, PTGER2, PTGES, PTGS2, PTPRD, RAB25, RAB6B, RALGPS1, RAMP1, RASL11B, RBM24, RBP1, RCN3, REEP1, REG1A, RELN, RIC3, RNF180, RNF182, ROR2, RPL39, RPP25, RSPO3, RTN4RL2, RTP4, S100A2, SAA1, SAC3D1, SBK1, SCARA3, SCG5, SCIN, SCNN1A, SCNN1B, SDCBP2, SDR42E1, SELENOM, SEPTIN3, SERPINA3, SFRP4, SHISA2, SHISAL1, SIX1, SLAIN1, SLC15A1, SLC16A10, SLC16A11, SLC16A5, SLC16A7, SLC19A2, SLC22A17, SLC24A3, SLC25A18, SLC26A7, SLC2A10, SLC34A2, SLC38A5, SLC43A1, SLC4A1, SLC4A11, SLC51B, SLC6A17, SLC6A20, SLIT2, SLITRK2, SLPI, SMCO3, SMOC2, SNCAIP, SNPH, SOBP, SOCS1, SOX11, SOX5, SPINK1, SPON2, SPTBN2, SRPX, SRRM3, SSC5D, ST14, ST3GAL6, ST6GALNAC2, STAC, STEAP3, STK33, STOX1, STRIP2, SUSD4, SUSD5, SV2B, SYN1, SYNC, SYNGR3, SYT7, TACSTD2, TCEAL7, TCHH, TCIM, TENM2, TENM4, TFCP2L1, TGFB2, TGM1, THBS2, THBS4, TIMP1, TIPARP, TIPE3, TMEM158, TMEM255A, TMEM266, TMEM52B, TMPRSS2, TMPRSS3, TPSB2, TREM1, TRIM29, TRNP1, TSPAN2, TSPAN5, TSPAN8, TTC39C, TUBB2A, TUBB2B, TUBB3, TVP23A, UBALD2, UBE2QL1, UCHL1, UNC5D, UQCC3, UST, VANGL2, VTCN1, WNT5B, ZBTB7C, ZDHHC3, ZMAT3, ZNF165, ZNF280B, ZNF385B, ZNF593, ZNF662, ZNF714, ZNF853
Column: 12864_2016_2906_MOESM1_ESM.xls-s3b_down_regulated_gene_ID-A1BG

Genes (32): ATRNL1, BCAT1, CCDC28B, CLSTN2, DMKN, DNAH17, FBLN1, FMOD, GRIK5, HOXB9, HS6ST3, LRRN4, MELTF, MRGPRF, NTN1, NXN, ODAD3, PAX6, PLXNA4, PRDM16, PROM2, PSD3, ROR2, SDCBP2, SDR42E1, SLC16A5, SMOC2, SOX5, SPTBN2, TENM4, TRNP1, TUBB3
Column: 12864_2016_2906_MOESM1_ESM.xls-s3c_hyper_down_genes_ID-ALDH1A3

Genes (8): BCAT1, DMKN, FMOD, NXN, PRDM16, PSD3, SPTBN2, TUBB3
Column: 12864_2016_2906_MOESM1_ESM.xls-s4e_9_hyper_miRNA_targets-ALDH1A3

Paper: PMC5001239
